Paper: PMC4722952
Gene lists read by software from the paper's tables and supplementary files (Rummagene). Names were converted to human gene symbols, whatever the organism studied; row order is not kept.

Column: v1.xml-Table_2-State
Genes (13): PSMD1, RPS13, RPS15, RPS16, RPS17, RPS18, RPS19, RPS20, RPS21, RPS23, RPS24, RPS25, RPS5
